Paper: PMC10323279
Gene lists read by software from the paper's tables and supplementary files (Rummagene). Names were converted to human gene symbols, whatever the organism studied; row order is not kept.

Column: wellcomeopenres-4-20379.pdf-8-Target
Genes (26): AEBP1, CCL2, CCL3, CCL4, CCN2, CD247, CD68, CHUK, COL1A1, COL3A1, COL5A1, COL6A1, COL7A1, CSF1R, CXCL5, CXCL8, FERMT2, FKBP10, FN1, FUT4, IFNG, IKBKB, IL10, IL17A, IL18, IL1B

Column: wellcomeopenres-4-20379.pdf-9-Target
Genes (18): IL6, MMP1, MMP12, MMP7, MMP9, MS4A1, NCAM1, NFKB1, PRRX1, PTPRC, S100A7, SPARC, SPARCL1, TGFB1I1, TGFBI, TNF, TPM2, VCAN
